Paper: PMC9611404
Source: Rummagene, which extracts columns of genes from supplementary tables. Genes are given as human symbols even where the study used another organism, and not in the table's order.

Column: nutrients-14-04318.nxml--Target
Caption: Gene expression analysis was conducted in triplicates, and the primers used are listed in **Table 2**  Primers used for real-time PCRSREBF1SREBF2PPARAACLYACACAFASNGPAMATGLCPT1AHADHAHADHB
Genes (11): FASN SREBF2 HADHB SREBF1 GPAM CPT1A PPARA ACACA HADHA ACLY PNPLA2
